Paper: PMC12075554
Source: Rummagene, which extracts columns of genes from supplementary tables. Genes are given as human symbols even where the study used another organism, and not in the table's order.

Column: Table1.XLSX-Sheet1-Unnamed_2
Genes (6): MDM2, BBC3, BAX, TP53, BCL2, GAPDH
